Source: Rummagene, which extracts columns of genes from supplementary tables. Genes are given as human symbols even where the study used another organism, and not in the table's order.

Genes (10): B2M, C5, CFH, CPB2, CST3, HP, IGFALS, ITIH2, NRP2, SERPIND1
Column: main.nxml--Gene_name
Caption: resulting set of predictors included 10 proteins and 5 metabolites with FDRs of <0.01 (**Tables 1**)  Protein markers of COVID-19 patient survivalSERPIND1CFHITIH2CPB2HPC5IGFALSB2MNRP2CST3

Genes (254): A1BG, A2M, ABI3BP, ADAMTS2, ADAMTS20, ADAMTS9, ADGRF5, ADIPOQ, ADM, AFM, AGT, AHSG, ALDOB, AMBP, ANG, ANGPTL3, APCS, APMAP, APOA1, APOA2, APOA4, APOB, APOC1, APOC2, APOC3, APOC4, APOD, APOE, APOF, APOH, APOL1, APOM, ATRN, AUTS2, AZGP1, B2M, BANK1, BCHE, BTD, C1QA, C1QB, C1QC, C1R, C1RL, C1S, C2, C3, C4BPA, C5, C6, C7, C8A, C8B, C9, CA1, CALCA, CAMP, CD40LG, CD44, CD5L, CDH13, CDH5, CETP, CFB, CFD, CFH, CFI, CHGA, CKB, CKM, CLDN5, CLEC3B, CLU, CNDP1, CNN1, COL18A1, COL1A1, COL1A2, COL3A1, CP, CPB2, CPN1, CPN2, CRP, CRTAC1, CST3, CTBS, CYP19A1, DDAH1, DSP, ECM1, EGFR, ELN, ENO2, F10, F11, F12, F13A1, F13B, F2, F5, F7, F8, F9, FABP3, FBLN1, FCGBP, FCN2, FCN3, FETUB, FGA, FGB, FGG, FN1, FTH1, FTL, GC, GFAP, GP6, GPLD1, GPX3, GRIN2A, GRIN2B, GSN, GSTP1, HABP2, HP, HPX, HRG, HRNR, HSPA5, HSPB1, HSPD1, ICAM1, IGF1, IGF2R, IGFALS, IGFBP1, IGFBP2, IGFBP3, IL10, IL6, ITIH1, ITIH2, ITIH4, KNG1, KRT10, KRT2, KRT9, LBP, LCAT, LCN2, LCP1, LGALS3, LGALS3BP, LIPG, LPA, LRG1, LTF, LUM, LYZ, MAPT, MASP1, MASP2, MBL2, MELTF, MGP, MMP1, MMP2, MMP3, MMP9, MPO, MST1, MUC16, NGF, NME1, NPPB, NPR1, NRP2, OCLN, OLR1, ORM1, PAPPA, PARK7, PECAM1, PENK, PEPD, PGLYRP2, PLA2G7, PLAT, PLG, PLTP, PON1, PON3, PRDX1, PRDX2, PRG4, PRL, PROC, PROCR, PROS1, PROZ, PRTN3, PZP, RASAL2, RBP4, RETN, S100A12, S100A9, S100B, SAA2, SAA4, SAMD9L, SELE, SELL, SELP, SERPINA1, SERPINA10, SERPINA3, SERPINA4, SERPINA5, SERPINA6, SERPINA7, SERPINC1, SERPIND1, SERPINE1, SERPINF1, SERPINF2, SERPING1, SHBG, SMOX, SOX11, SPARC, SPP1, TBC1D10A, TF, TFPI, TFRC, TG, THBD, THBS1, THBS4, TIMP1, TIMP2, TIMP4, TNC, TNFRSF1A, TNFRSF1B, TTR, VASN, VCAM1, VEGFD, VTN, VWF
Column: mmc1.xlsx-1_Proteomics_--_MRM_transitions-Unnamed_2
Caption: Supplemental Tables

Genes (125): A1BG, A2M, ADGRF5, ADIPOQ, AFM, AGT, AHSG, ALB, AMBP, APCS, APMAP, APOA1, APOA2, APOA4, APOB, APOC1, APOC2, APOC3, APOC4, APOD, APOE, APOF, APOH, APOL1, APOM, ATRN, AZGP1, B2M, BCHE, BTD, C1QA, C1QB, C1QC, C1R, C1RL, C1S, C2, C3, C4BPA, C5, C6, C7, C8A, C8B, C9, CA1, CD5L, CFB, CFH, CLEC3B, CLU, CP, CPB2, CPN1, CPN2, CRP, CST3, CTBS, ECM1, F10, F11, F12, F13A1, F13B, F2, F7, FBLN1, FCGBP, FGA, FGB, FGG, FN1, FSTL1, GC, GPLD1, GPX3, GSN, HABP2, HBA1, HP, HPX, IGFALS, IGFBP2, IGFBP3, ITIH2, ITIH4, KNG1, LCAT, LPA, LRG1, LUM, LYZ, MUC16, NRP2, ORM1, PARK7, PGLYRP2, PLG, PLTP, PON1, PRG4, PROC, PROS1, PZP, RBP4, SAA2, SAA4, SELL, SERPINA1, SERPINA3, SERPINA5, SERPINA7, SERPINC1, SERPIND1, SERPINF1, SERPINF2, SERPING1, SHBG, TF, TIMP2, TNFRSF1A, TTR, VASN, VCAM1, VTN
Column: mmc1.xlsx-4_Proteomics_-_COVID_vs_ctrls-Unnamed_2
Caption: Supplemental Tables

Genes (80): A2M, AFM, AGT, AHSG, APCS, APOA1, APOA2, APOA4, APOC1, APOH, APOL1, ATRN, B2M, C2, C4BPA, C4BPB, C5, C9, CD14, CETP, CFB, CFH, CFP, CLEC3B, CPB2, CPN1, CRISP3, CRP, CST3, F13A1, F13B, FETUB, FGA, FGG, FN1, GP1BA, GPLD1, GSN, HP, HRG, IGFALS, IGFBP3, ITIH1, ITIH2, ITIH3, ITIH4, KLKB1, KRT9, LCAT, LMAN2, LRG1, NRP2, ORM1, ORM2, PF4, PGLYRP2, PLG, PLTP, PON1, PPBP, RBP4, S100A8, S100A9, SAA1, SAA2, SAA4, SERPINA1, SERPINA10, SERPINA3, SERPINA4, SERPINA6, SERPINC1, SERPIND1, SERPING1, SHBG, TF, THBS1, TTR, VTN, VWF
Column: mmc1.xlsx-6_COVID_Protein_biomarkers-Unnamed_1
Caption: Supplemental Tables

Paper: PMC9345792
